Paper: PMC11995174
Gene lists read by software from the paper's tables and supplementary files (Rummagene). Names were converted to human gene symbols, whatever the organism studied; row order is not kept.

Column: IMT2-4-e70022-s003.xlsx-Table_S2-Table_S2_Summary_of_Antibodies_Application
Genes (8): ACSL4, CD81, CD9, GPA33, GPX4, HLF, TJP1, TSG101
